Paper: PMC2916231
Gene lists read by software from the paper's tables and supplementary files (Rummagene). Names were converted to human gene symbols, whatever the organism studied; row order is not kept.

Column: v1.xml-Table_2-Genes
Genes (24): MTMR4 FTL SSR2 CDC42SE2 DCN SOX9 DDX50 COL1A2 RBM33 CTSD ITGB3 PITRM1 VPS35 COL1A1 POLD3 RCN2 EIF3E BCL7B COL3A1 ZC3H14 PTGFR FTH1 RRN3 RPS9

Column: v1.xml-Table_7-Gene_name
Genes (9): POLD3 GAPDH SOX9 DDX50 SSR2 EIF3E COL1A2 DCN FOXP1

Column: v1.xml-Table_8-Unnamed_0
Genes (8): DDX50 FOXP1 DCN COL1A2 SOX9 POLD3 EIF3E SSR2
